Paper: PMC5023968
Gene lists read by software from the paper's tables and supplementary files (Rummagene). Names were converted to human gene symbols, whatever the organism studied; row order is not kept.

Column: ncomms12829.nxml--Gene
Caption: in ref. 14, namely a >1.4-fold change in expression (logFC>0.5) and a P-value <0.001 (**Table 1**)  List of non-metabolic genes differentially expressed in PV cells hemizygous for PtenCD300AE030006K04RIKANLNEPHB4VLDLRBIN1GJA5STMN4EVI1ADRA2C9930117H01RIKTGFBR1CEACAM1APOEBCL2L2OLFR6
Genes (13): ADRA2C, ANLN, APOE, BCL2L2, BIN1, CD300A, CEACAM1, EPHB4, GJA5, MECOM, STMN4, TGFBR1, VLDLR
